Paper: PMC6918895
Gene lists read by software from the paper's tables and supplementary files (Rummagene). Names were converted to human gene symbols, whatever the organism studied; row order is not kept.

Column: jgo-31-e5-s004.xls-jgo-31-e5-s003-Unnamed_5
Caption: (32.3%) patients were identified. Of these 13 variants, 5 variants were pathogenic (Table 3, **Supplementary Table 3**)  Supplementary Table 3Non-pathogenic variants of BRCA/HRD
Genes (7): PALB2, ATR, ATM, BRCA2, RAD51D, BRCA1, PTEN
